Paper: PMC5042798
Source: Rummagene, which extracts columns of genes from supplementary tables. Genes are given as human symbols even where the study used another organism, and not in the table's order.

Column: mmr-14-04-3543.nxml--Gene
Caption: **Table II**  Summary of selected single nucleotide polymorphismsZFATGRIA3ADARSTARD13ZFHX4CITIFNAR2
Genes (7): ZFAT CIT ZFHX4 IFNAR2 ADAR STARD13 GRIA3

Column: mmr-14-04-3543.nxml--SNP
Caption: **Table II**  Summary of selected single nucleotide polymorphismsZFATGRIA3ADARSTARD13ZFHX4CITIFNAR2
Genes (7): IFNAR2 ZFHX4 MTR STARD13 ZFAT ADAR CIT
